Paper: PMC10350128
Gene lists read by software from the paper's tables and supplementary files (Rummagene). Names were converted to human gene symbols, whatever the organism studied; row order is not kept.

Column: nihpp-rs3068352v1.pdf-2-Top_gene
Genes (7): BLNK CNTN6 DSCAM GRK5 JARID2 SCD5 TPD52
